Paper: PMC12261756
Gene lists read by software from the paper's tables and supplementary files (Rummagene). Names were converted to human gene symbols, whatever the organism studied; row order is not kept.

Column: 40001_2025_Article_2888.nxml-Table_2-R
Genes (5): ITGB1, CD274, PDCD1, CTLA4, CD28
